Source: Rummagene, which extracts columns of genes from supplementary tables. Genes are given as human symbols even where the study used another organism, and not in the table's order.

Genes (1166): ADGRG1 GRM4 BTBD17 NALF2 FAT2 JPH4 GGT1 FXYD2 ANGPTL4 NKD1 PYY MED12L ZIC1 ADAM21 CIMIP2A FAM163B GADD45G ACTN3 PIPOX VWCE OR8S1 DLL3 TUNAR MEPE TOX3 P4HA2 SHISA6 CDHR1 GPR61 AP1S3 PCDHGA1 INSM1 ECEL1 FOXO6 HCK SYT6 H4C8 ZDHHC11B TSPAN12 KCNG2 PPFIA4 GGTA1 TSPAN11 VIPR1 RASGEF1B DUSP2 ZNF354A CNTFR SH3TC1 PLEK WBP2NL STXBP5L GOLM1 ANKRD6 CHST8 REEP1 ST6GALNAC3 VSTM2B EBI3 CIBAR2 NKAIN1 TMEM132B NKX6-2 RASD1 SYNGR4 SLCO2B1 CD226 RAPGEF5 CPE BCL2L11 KCNN3 KCNK3 SLC6A2 ANKRD46 EEPD1 MAL TTN RNASE1 ELOVL7 TTC34 TRPM8 ALDH1L1 OSTM1 NGFR BMP7 ADCYAP1R1 PNOC TAS1R1 FRG2B HOXD8 HOXB9 MKRN3 SLAIN1 TMEM71 EPHA8 KIF19 EPHB3 MTTP BTNL9 RBFOX3 ADGRB1 ADGRE2 CHRNA3 NKAIN4 ENDOU COL2A1 CNTN1 AMELX SLC44A3 STBD1 LRRN2 SYN3 ZNF248 MYCN DAPP1 KCTD6 CA4 REM2 NPTXR VSTM2L THAP2 ZBTB48 VSIG10L2 PLA2G2C PPP1R16B FRA10AC1 SOST NCCRP1 THBS4 SEPTIN4 LRP2 PPM1L GPC4 NELL1 GATA4 SYK CD96 LGR6 SLC30A2 FHAD1 ARHGAP6 H2BC18 SLC25A48 CRISPLD1 MEX3A DDN DRD2 GALR1 HPCAL4 PDZD7 LUZP2 HOMER1 CSNK2A3 ARHGAP22 PZP TAC3 TMEM145 IGFN1 GATA3 GPR155 MTUS2 TPPP GFOD1 FAM25G SPMIP8 DLEU7 GALNT14 MCM9 FOLR1 KRABD2 LGI2 CDH23 PXDNL SLC18A2 PCDH8 PROM1 TMEM191B AHSG TNFRSF10C CDNF INHBE CCER2 SLC9A2 MAL2 VAX1 IRX4 NME9 IGSF21 KLHL41 PPP1R9A ZNF462 GNA15 PDE4D DNAJB9 STYXL2 PTPN20 CPVL NPHS2 SPACA6 CAPN12 ZBTB7C PRL RBP3 C1QL4 F11R SORL1 SYT2 HLF CABP7 COL19A1 CDH22 HEYL ALOX5 KLHL31 TNMD PLXNA4 HINFP COBL MAS1 LONRF3 SLC6A15 PDE2A GRK3 NMB MGP TYRP1 ZNF540 GSC GREB1L HMX3 SLC6A1 VSIG8 RASAL3 DEFB1 HAND1 NHLH2 EPHA10 RAX NSG1 PLXNA2 IL5RA ANO1 NKX2-2 CD1D IGFBPL1 RAB26 EGFLAM RAI2 ILDR2 ASIC4 LPAR5 RYR3 ST8SIA6 SCUBE1 GPD1L BRINP2 KIF5A LTK MMP15 RAB6D PPP1R1A PROCR NEUROD1 SCHIP1 IFI30 NUDT16 ESRRG ZNF776 RGPD1 KIF25 EN1 FAM78B VAMP1 WNT10A TECRL OSBP2 SIGLEC10 MYO5C CBFA2T2 PKHD1 CCL1 TMEM63C MPZ PPM1E ARHGAP9 ANXA2R FRMPD3 ARID3B CACNA1E RAB6C ZAP70 S1PR4 SEL1L3 SORCS3 KCNC3 CACNA1S ENAM SYNM BCL11B CCND2 CLDN1 ZFP57 LRRC10B OVOL1 TSPAN13 ADRA1A ALDOC IL1RAP MRGPRE MYCL TMEM132E AZIN2 HOXD4 TFAP2E SLC16A9 FSTL4 AQP3 TCF15 PARM1 ZNF596 ERVV-2 SCN4A LHX6 SLC5A2 C3AR1 ATP1B1 FGD6 ITIH1 TACR3 CRMP1 POTEI TENM3 DHRS2 RPRML HNRNPA1L2 GPR63 PEX5L LZTS1 FZD9 HEY1 ANO9 NEFL CCL18 CYP3A5 ATP2B3 DPEP1 ACER2 TRIM50 TRAF3IP3 BARX1 C1QL3 ANKS1B CUX2 H4C16 IBSP TMEM169 ZNF253 LMX1A SESN3 GAS2 NKD2 HOXD3 CAPN13 PAX7 ADRA2B SLC6A3 SLC35G1 SUCNR1 NECTIN1 TTC39A SLC28A1 CECR2 KLKB1 RELL1 LYZL4 FABP6 CGN FAM184A HRH2 DPYSL5 SMOC1 VN1R1 GIPR ATP2B2 EMX1 TH HSD17B13 ABLIM2 IRF6 MSS51 NKX3-2 KCNJ13 STKLD1 CRACDL NPC1L1 GRIA2 SHOC1 SLC8A3 SPARCL1 SLC24A4 TEX14 RPRM OTP GADD45A MAPK4 TAC1 CADM4 IGSF9 STAC3 PAIP2B PLPPR1 SMIM32 KANTR GPR50 HEY2 CDX2 LRRC17 CXCR4 ARL5C MCHR1 FAM153A PLXDC1 PRSS56 UCP1 CHRM4 NEB WFIKKN2 H4C5 PLA1A MAT2A ALK GPR87 ADAMTSL3 CD209 TESC LAMC3 SHISA9 LRP2BP ADGB SHISA2 ZDHHC22 IRF8 GCSAML HSD17B3 ADAMTS17 CALHM4 DIRAS2 HS3ST4 EML6 SULT1C4 ADRB3 G6PC2 TSPAN15 LGALS9 ALPK3 HSD17B1 MEGF11 MLIP SDK2 SPMAP2 LRFN2 B4GALNT3 GRIN2C TINCR ST3GAL6 GUSB FLT4 SOWAHB ADGRA1 CD70 POU3F1 PTHLH TTC23L CERS6 COL4A6 SFMBT2 WSCD2 PCDH12 KCNJ11 CD52 MSGN1 LAMA5 MDFI SMIM10L2A SLITRK1 ADGRF3 S100A9 MYH7B ZSCAN31 ST6GALNAC5 CA11 MAFB CAMK2B SHISA3 GPD1 GRIK4 ABCA7 VWA5B2 FCER2 DUSP4 SLC6A5 CLEC18A APOA1 MADCAM1 HPX S100A1 GALNT17 SEMA5B ST8SIA2 SCG2 SYT1 PCARE COL9A3 CHRNA1 KCNQ1 HOOK1 COL23A1 ADCY8 NPL MPP7 ABCD2 CXXC4 GLB1L2 CCR9 DKK2 OR2B6 PCF11 HOXB8 PCDH19 RIC3 LRRN1 CRHR2 GJD4 CELSR2 SYT17 TMCC3 LINGO4 UNC13C CCNJL ZNF503 ARFGEF3 SMCO4 ATP6V1G2 LHX8 ELAVL3 BPIFB4 ACOX2 HS6ST2 C2orf72 CPNE6 THSD7A PTGDR2 ITLN2 HMX1 DGCR6 SRGAP3 AKR1B15 TMEM38A HOXD1 C11orf71 CLDND2 FLACC1 B3GNT4 SPATA31H1 STOX2 DNAJC12 HMCN2 PFN4 GALNT18 PLEKHH1 COL27A1 DLK1 FOLR2 SEMA6B ST8SIA5 KDF1 BST2 PCDH1 CLCN4 CACNA2D2 NSG2 WNT7A ECRG4 RIMS3 EYA2 ALOX5AP CDSN PRODH SEC14L2 CD8B SLC46A3 CASZ1 SORT1 SLC7A2 SRCIN1 SEPTIN6 GKAP1 EPYC PYHIN1 FBXL2 CES3 PAX4 LOC122319436 CHST1 PDK4 TEX22 RANBP3L SLC32A1 UQCC5 TMEM132A TSHR SCAMP5 SMCO3 NAP1L5 SLC52A1 KCTD12 CATSPERG CCS ST14 SLC12A2 SMPDL3B RTBDN KCNG1 SFXN5 TTR SYT13 IL10RA ASTN1 DNAH12 MGAT4A WNK2 IP6K3 EAF1 CHD7 PALD1 JMY DLL1 RBP1 ESR2 SERPINI1 ASPHD2 PCSK1 TSPAN18 CAPN9 BHLHE22 TSSK3 CDCP1 SLC24A3 RD3 BTN1A1 DMRT2 CD38 LEFTY1 NPTX2 LRTM2 SPTSSB INS SPON1 TLR5 ASTL STON2 DYNLT2 MATCAP1 C1QL1 LARGE2 CELF4 CD55 ATP6V0A1 GNG8 HCRTR2 TBATA MYBPHL KRT84 FAM13A ABCC8 PIK3R6 ABCA12 GADL1 HTR2A RNF112 F10 LSM11 ISLR2 TAGAP LIMCH1 DLX4 GBX2 PLIN4 ECE2 DMRTA2 RAB3C TMEM273 SP6 MAMDC2 COMTD1 ULBP1 MAST1 SFTPA1 CHRNB4 P4HTM TDO2 RASGRF1 NTRK3 WT1 GALR2 PCSK6 SYT3 LINGO1 CYP2D6 NT5C1A CAPN6 COLQ IMPG1 GRHL3 SCN11A SIAH3 GGT5 UNC5A PON1 H2AC15 ATRNL1 NCAM1 KMO G0S2 KANK3 KCNH2 ITGA9 HOXB7 RCSD1 RIMBP2 LCE3C CLEC1A GRIK3 SFTPD SLC4A5 GLP1R TMEM37 ZNF641 IGFL2 AGT B3GALT2 CFAP92 H4C15 LIPG IGDCC3 YPEL1 MEGF10 SEZ6 CYP2E1 ENTPD3 ANGPT2 HYDIN CILP2 HAVCR2 SPTB PGAM2 HAPLN1 P2RX4 ADAMTS7 PSTPIP1 ZBTB18 FXYD6 HPCA PRPH FAM13C SEMA6A TM6SF1 ENTPD1 VAV3 GFAP SPATA25 NOTCH4 ERVMER34-1 SSTR2 TMEM100 MNX1 LRATD2 BTN2A2 ZMAT4 NR4A2 CD320 CACNG5 NELL2 INPP5D SLC28A2 SRPK3 CAV3 KCNIP4 SPATA1 ACHE TMEM72 PLP1 RHPN1 KCNK12 TFAP2B DRC11L HTR7 NRXN1 ASXL3 KERA ZNF606 CITED1 AFAP1L2 NOL4 KCNA2 LAMP5 USH2A PTPN5 TSPAN33 TMEM233 DISP3 MYRIP NPNT H2BC8 UTS2R TMEM215 GRIP1 FEV RASGEF1C RGS16 GPX3 ASCL5 CDH4 MYO5B ELAVL4 MTSS1 BRS3 BACH2 FAM181B C12orf76 FRMPD2 AOC2 FGF11 PLAC1 PGBD5 VGLL2 RGPD4 OR51E1 DOK6 SNCAIP CRHR1 H2BC21 JPH3 PKIB TAL1 TAGLN3 KCNJ10 KSR1 KCNF1 FGD5 CCNI2 POU4F1 C1orf115 SORCS1 CBLN1 MCEMP1 SYN2 ARHGAP42 IRGQ KLHDC8A GRIN2A CARNS1 IGSF3 ONECUT2 ZNF790 USP2 OPRK1 PROC KIF12 CBFA2T3 CXCL10 C6orf52 AGBL3 KCNAB1 CCDC3 MSI1 KRT2 EPHX1 DBH CALCA HSD11B1 BAMBI DSCAML1 DOC2B USP18 SLC40A1 UBE2QL1 SHF OR7A5 CNBD2 PROX1 PKDCC ZNF425 KLHL32 MYH8 KIF1A KCNJ12 CACNA1I PON3 EPPK1 LRRC8B NFAM1 NEFM TMEM114 PPEF1 CYP4F12 ADAMTSL2 OCA2 B3GAT1 ATP13A4 RXRG DEFB124 C12orf56 PGA4 DLX3 FBXO10 MCF2L2 CALCRL TNN ECT2L LMO1 PAX6 ZNF789 NTRK1 HES2 A2M KIF21A MMP11 DMGDH LYSMD1 ARHGAP44 CELF3 POTED KDM3A TRIM45 GPR160 RIMS4 DYSF PKP2 SSTR3 CDH3 PDLIM3 CYRIA ARSF B3GNT3 GRIA4 KIF21B CFAP46 SPSB4 GCG AUTS2 H2BC9 NRAP LILRB1 SIX3 MARK1 PLEKHG6 ANKRD63 PTPRT PDX1 UBXN10 CASQ1 TTYH2 PPP2R2B MYO1A SLC22A31 ZNF354B TGFA MLC1 SMYD1 PRDM12 RHBDL3 H3C10 TRPM5 PLEKHA7 GPRIN3 SH2D2A SYTL1 GPR55 IL24 TNFSF10 PABPC1L2A PTCH1 MATCAP2 IGSF11 ARVCF DAPL1 IGLON5 VANGL2 DACT2 CXADR ANK3 SYNPR GFRA2 ACVR1C FRG2 ARHGEF37 FRMD3 PDE4C ACTL8 PHF21B TPBGL RASD2 CD24 LRRN3 DKK4 CLIC5 ATP1B2 ACTN2 USH1G ST3GAL5 EMID1 ACSL5 LRP1B SHISAL2B LAPTM5 SAMD11 TGFB3 CATSPER4 CLCN5 SSC4D POTEC ATP8A1 KANK4 VWA5B1 NANOS1 SMOX FCRL6 NDNF ARG2 SHC2 OPCML SLC22A16 TNFSF15 PPP2R1B CLU RNASET2 RHOU BCL7A SLC6A20 TRH ASIC2 ANGPT4 MAFA PDE9A PLA2G7 PCDH17 MCHR2 CYP4F3 H3C6 TCHH LRRTM2 HOMER2 SLC36A1 MERTK TLX1 CRABP1 PALMD DISC1 KCND1 EFCC1 WNT6 DUOX2 IL12RB2 EDDM13 ITGA7 BCAN CYSRT1 C2CD4C PAX2 LRRC4 FAM124B ADHFE1 SPOCK2 CD80 ABCG1 CHD5 PRSS35 SLC1A6 SFTPA2 RNF39 NRP2 TACC2 RAB11FIP4 NKX2-3 SGPP2 FRMPD1 MBL2 POU3F2 CLEC18B LBX1 H2BC26 FNDC5 MTX3 EOMES APLN NRGN L1TD1 GAL ENPEP FETUB TUBA8 DMRTA1 CMKLR1 ADAMTS9 LGI1 CERKL INS-IGF2 SULT4A1 EVX2 PCP4L1 TTC32 CLMN LEFTY2 GAD1 PLAAT1 HEPACAM2 GATM REM1 CACNG4 LTF RND2 RNF212B KCNIP1 CREBZF ENTREP2 CDKN1C TSGA10 CRYBA2 H4C14 ASB15 CACNB1 SLCO4C1 CXCL13 RASL11B GJB6 ABCA13 FAM222A CD82 OPRD1 SH2D6 MPPED1 MAP1LC3C AQP1 FEZF1 DRAXIN ADAP2 SORBS2 BCHE CTXND1 CRTAC1 DCLK3 PAX9 TMEM125 NRCAM MYL10 SYNDIG1 COL4A5 WNK3 CD300LG NR5A2 BHMT FZD3 CNMD NKX2-5 ESPN
Column: 42003_2023_4627_MOESM4_ESM.xlsx-DIFF_RNA-seq-GAINED-ensembl_id
Caption: performed RNA-sequencing of 5TF cell spheroids and parental fibroblasts. A total of 2806 genes (**1**)  Supplementary Data 1

Genes (1167): LYZL4 TTYH2 STKLD1 BCL2L11 RASGEF1B CALCA APOA1 HCK PRSS56 TMEM132A RHPN1 RD3 TTC39A GKAP1 PROM1 EGFLAM CBLN1 GGT1 TACC2 NFAM1 KCNN3 HOXD1 FBXL2 LMX1A CYRIA ENTPD1 NHLH2 NT5C1A CBFA2T3 CAV3 TLR5 REEP1 ZNF503 NECTIN1 GALR2 RASD1 SULT4A1 DCLK3 A2M THAP2 PDX1 TAC3 MTUS2 EEPD1 IRF6 WT1 FZD3 DEFB1 FETUB ATP1B2 KIF12 THBS4 HOXB9 SLC6A20 PON1 DLEU7 KIF19 ANXA2R ADGRE2 RNASET2 HLF SLC7A2 CYP4F12 VN1R1 TMEM125 ALOX5 GRIK4 CNMD C2orf72 GRIN2C EDDM13 PRDM12 BMP7 MCF2L2 TOX3 EBI3 ITGA9 ZNF606 PLAC1 RIMS4 KCNIP4 GPC4 ADGRF3 PLEKHA7 VAMP1 CREBZF MYCL UNC13C ATP2B2 FAM222A RNF212B FRA10AC1 USH1G VSIG10L2 RASAL3 ARHGEF37 AFAP1L2 PLXNA2 TMEM100 SLCO2B1 ISLR2 TMEM215 FLT4 GFOD1 BACH2 COBL AQP1 CD55 OPRD1 PLA1A TSPAN13 SLAIN1 MYCN CDH4 POTEC ONECUT2 MEGF11 ST6GALNAC3 WNT7A DLL1 NOL4 VAV3 DKK2 HS3ST4 SMCO4 LPAR5 TMEM37 SHISA3 ST14 P4HTM TESC ZNF641 ANO1 UNC5A DAPP1 LRATD2 WNT6 SEPTIN4 ACHE MERTK SLC16A9 CLDN1 LRP1B SFTPA1 PLIN4 DUSP4 RYR3 TM6SF1 KERA EYA2 SIAH3 RASD2 MCHR1 C12orf76 ABCA13 H2BC21 AQP3 ULBP1 KCNK3 INHBE AKR1B15 TCF15 PLXNA4 NAP1L5 TMEM191B GRHL3 PSTPIP1 DACT2 NKD1 SPMIP8 SPTSSB RIC3 PRL TPBGL MEGF10 RGS16 CD226 TMEM233 SPON1 SORBS2 COL23A1 SLC40A1 NME9 SLC24A3 ZFP57 PCDHGA1 H2BC9 ARG2 EPHA10 GPR55 ATP1B1 SYNDIG1 LOC122319436 IMPG1 UCP1 LRRC10B NANOS1 C6orf52 VWA5B2 CELF3 ADGRA1 SLC8A3 LEFTY1 LILRB1 TLX1 ALK ZMAT4 CXXC4 PABPC1L2A PYHIN1 STBD1 BCHE ALPK3 ENTPD3 ASIC4 NSG1 MMP11 AHSG SPARCL1 HYDIN POU3F2 DNAJC12 KIF25 ZNF425 LRFN2 CRYBA2 ARID3B GATM CCNI2 CITED1 TSSK3 SCN11A ZNF790 IBSP RAB6D PCDH1 RIMS3 SSTR2 SLC9A2 PPM1L TAS1R1 EN1 PDZD7 ADAM21 LINGO1 PTPRT OPRK1 MGP LUZP2 SESN3 ADGB DOC2B INS-IGF2 LAPTM5 SCG2 IRGQ RAX CMKLR1 REM1 CYSRT1 H4C5 HEYL H3C10 CCL18 ZBTB18 LMO1 SLC24A4 SMPDL3B OR7A5 SLCO4C1 ALDOC P2RX4 SRGAP3 OR2B6 COL19A1 WNT10A PDK4 RGPD4 TBATA ZIC1 TECRL THSD7A DHRS2 CRISPLD1 PRSS35 USP18 MYBPHL GRIA2 SFTPD CPE HMX3 NPC1L1 ZNF354B DLX3 GAL ELAVL3 HS6ST2 ANKRD63 NELL2 CD209 SYT2 ANK3 IGSF9 ENPEP AP1S3 SEMA6B EAF1 ADAMTS17 ANKRD46 SLC36A1 FCER2 MEPE ADCY8 SLC32A1 CBFA2T2 ATP6V1G2 SEMA6A PTHLH PAX7 PAX4 DEFB124 TMEM132B SHF ESRRG FAM181B MARK1 CAPN12 CATSPERG ENAM FSTL4 HES2 KMO POU3F1 ECT2L GPR160 BAMBI MPZ TTC32 DUSP2 C11orf71 PROCR CNBD2 GPR63 CHD5 MAL TEX22 SLC52A1 CDCP1 SLC28A2 HSD17B3 ADAP2 RELL1 RAPGEF5 ARHGAP6 ATP6V0A1 ITLN2 CYP4F3 KCNQ1 NEFM GRM4 BHMT KLHL32 ESPN RASL11B HOOK1 BCL7A RPRM MTX3 HMCN2 ST8SIA2 SLC18A2 GLP1R TMEM71 INS MPPED1 TTR FAM13C SIGLEC10 GRIA4 DIRAS2 CD320 SEMA5B IGFN1 CXCR4 PAX9 FRMPD2 CYP2E1 TMEM72 SLC6A3 PPP2R2B TMEM63C TSPAN33 CHRNA1 TFAP2B PPEF1 CD82 DDN COL4A6 CDH3 VWA5B1 TSHR GPRIN3 IGLON5 MYRIP SLC46A3 FGF11 SORT1 SYT3 RNF39 GAD1 P4HA2 ERVV-2 B3GNT4 KCNK12 CD96 SPMAP2 TMEM38A MCM9 CCS DGCR6 SH3TC1 HPCA PPP1R9A MYL10 DMRTA1 LRTM2 UBXN10 ZBTB48 ZDHHC22 NKX2-5 RPRML PGA4 CD8B TMEM169 CADM4 CASQ1 PPFIA4 LZTS1 CLEC18A NCAM1 SCUBE1 SCN4A MDFI EMX1 NOTCH4 WSCD2 SLC1A6 TRIM45 KDF1 CCL1 MYO1A CACNB1 MPP7 LRRN2 KIF21B KANK4 H4C8 RASGEF1C PAX2 STYXL2 FAM153A EPHX1 TSPAN12 MYO5B INSM1 LIMCH1 CFAP46 KCNH2 GCG HPX PHF21B FGD5 GPR87 UQCC5 CRMP1 TINCR LARGE2 MAMDC2 LINGO4 ABLIM2 ACSL5 GALNT14 ADAMTS9 HEY2 PYY STOX2 SMCO3 PGAM2 BTN2A2 DAPL1 ECEL1 EML6 SSC4D PAIP2B STON2 MAFB CHRNB4 IL5RA VIPR1 MSGN1 SH2D2A NRP2 EVX2 JPH3 CILP2 CXCL10 NR4A2 ADAMTSL3 SYNM GPR61 CERKL GALNT17 STXBP5L OTP SHC2 MAPK4 HRH2 SPACA6 PKP2 GRIP1 STAC3 DUOX2 ANKS1B GRK3 ADCYAP1R1 DLX4 KRABD2 SYT13 KCNJ13 PALD1 NKAIN4 MTTP TMEM145 MGAT4A HNRNPA1L2 ZNF462 ST3GAL6 LCE3C ENDOU SAMD11 TAC1 GSC FNDC5 IL10RA COL9A3 AUTS2 PDE2A ATRNL1 ELOVL7 AOC2 LRRN3 ARHGAP22 FOLR1 SPOCK2 LSM11 LRRN1 NEFL NKX2-3 F11R ATP2B3 PKIB IGSF11 TH FGD6 RXRG CECR2 KIF5A TMEM132E HPCAL4 ACTL8 NMB ASTL OSBP2 GADL1 SPATA25 FHAD1 ECE2 NPL RAI2 C3AR1 ARSF ST8SIA6 FAM25G ZNF354A ADRA2B H2AC15 GALR1 GNG8 CDNF COLQ GFAP CDSN ZAP70 MLIP RCSD1 IGSF21 TGFA C12orf56 TTC34 ACTN3 ADAMTS7 OPCML SYTL1 CERS6 ADGRG1 CRHR1 ZNF776 CLU PLEK SNCAIP VWCE FAM163B SLC35G1 PPM1E LEFTY2 FXYD2 POTEI CRACDL TFAP2E SYNPR MAS1 PDLIM3 ABCD2 KLHL41 VSIG8 GPR155 CSNK2A3 FAM184A POTED CAPN13 SOWAHB KIF1A TSPAN11 MCHR2 G0S2 TENM3 GADD45A SFMBT2 ACOX2 NRGN FAT2 ADGRB1 ASB15 KLHDC8A DPYSL5 CIBAR2 GATA3 ALDH1L1 TNFSF15 WFIKKN2 SCAMP5 USH2A DISP3 PDE9A KCNC3 ACTN2 TUBA8 SYT6 C1orf115 NDNF PKHD1 C1QL4 CCER2 CNTN1 NGFR SLC35D2 KCNIP1 SHISA9 TUNAR TNN CLMN NKX3-2 SRPK3 CD300LG BCAN CRHR2 HSD17B1 H2BC8 GADD45G TGFB3 KANTR FRG2 GJD4 KCNJ10 ZNF248 CD24 ST8SIA5 PCF11 PON3 ADRA1A ASPHD2 H4C15 INPP5D SHISA6 HOXB8 PEX5L TSGA10 KDM3A PRODH RHOU SOST ACVR1C SFXN5 MKRN3 H3C6 EMID1 ADAMTSL2 SYK MAST1 B3GAT1 GGTA1 KCNAB1 RTBDN PTPN5 FOLR2 TPPP KRT84 SLC25A48 PLA2G7 SLC5A2 IGSF3 LHX6 EPHA8 PRPH H4C14 PROC NCCRP1 DYNLT2 SYNGR4 FRG2B BHLHE22 GIPR HAVCR2 ADHFE1 PAX6 SGPP2 KANK3 ZNF540 ERVMER34-1 LYSMD1 GREB1L SPTB PTGDR2 RND2 DSCAML1 ECRG4 FEV DYSF GAS2 CRABP1 PIPOX IL12RB2 CACNG5 NEB ANGPT4 NRXN1 NUDT16 CYP2D6 DLL3 CPNE6 NKAIN1 VANGL2 MLC1 ASCL5 B4GALNT3 TNFRSF10C ABCC8 CD52 PPP2R1B BARX1 CD38 CCNJL CLDND2 COL2A1 HOXD3 KCNG2 PCSK1 CXCL13 PLXDC1 PCP4L1 NPNT BRS3 IGFL2 IL24 MSI1 MSS51 RHBDL3 BRINP2 ENTREP2 MAFA ANO9 IFI30 CLEC1A HMX1 FABP6 IRF8 HOXB7 RAB11FIP4 CFAP92 TRPM5 ZBTB7C TTC23L FZD9 NPHS2 ABCA12 MBL2 FLACC1 CHRNA3 CDHR1 ZNF253 SORCS1 CHST1 GALNT18 CTXND1 KRT2 ASXL3 MRGPRE MYH8 LRRC4 PCSK6 KCNG1 HOMER2 SULT1C4 KCNA2 NTRK1 CIMIP2A GFRA2 HAND1 ABCA7 CD1D PCDH17 SYN2 PFN4 CRTAC1 RAB6C FAM124B KLHL31 CAPN6 VAX1 TTN LAMA5 NTRK3 VSTM2L GLB1L2 HOMER1 MADCAM1 B3GALT2 WBP2NL KCTD12 HTR2A CDX2 CAMK2B SFTPA2 KSR1 CDH23 SPATA31H1 PNOC CDKN1C SEZ6 GJB6 S1PR4 EPHB3 HSD17B13 ATP13A4 BTBD17 PPP1R16B PIK3R6 KIF21A PARM1 SLC44A3 IL1RAP RAB3C EOMES TDO2 CACNA1S OR8S1 CUX2 DRD2 SYT1 LIPG GATA4 G6PC2 NPTXR CD70 SPSB4 KCNJ12 GBX2 COMTD1 CHST8 GRIK3 TEX14 CAPN9 RBP3 MEX3A TCHH ANGPTL4 PCDH8 CACNA1E LHX8 NRAP GPR50 C2CD4C F10 SLC6A2 TAL1 SRCIN1 MATCAP2 ZNF789 LAMP5 LGI1 BPIFB4 SLC22A31 HOXD8 LTF LGALS9 SDK2 LONRF3 CALCRL ELAVL4 DPEP1 GPD1L OSTM1 ESR2 AMELX DNAJB9 HEPACAM2 SMIM32 PDE4C CHRM4 CCR9 CYP3A5 ARHGAP42 SLC6A1 RBFOX3 SMOC1 MATCAP1 ILDR2 TAGLN3 FEZF1 HAPLN1 OVOL1 FAM78B PLAAT1 TNMD MED12L H2BC18 LTK VGLL2 ABCG1 FRMPD3 GGT5 NR5A2 NPTX2 ITGA7 CLCN4 PCDH19 TRIM50 CHN2 CD80 GOLM1 SHISA2 HTR7 PDE4D ZDHHC11B B3GNT3 DMRTA2 RASGRF1 SMOX CES3 GCSAML TNFSF10 C1QL1 SIX3 RGPD1 PPP1R1A L1TD1 REM2 PLEKHG6 FCRL6 SORCS3 SSTR3 GRIN2A RAB26 CACNA1I GUSB SLC28A1 IP6K3 BTN1A1 FAM13A GPX3 DMGDH SLC6A15 SLC4A5 VSTM2B HEY1 TRAF3IP3 POU4F1 SLC30A2 ARVCF ACER2 LGI2 SHISAL2B SH2D6 CLIC5 MYO5C MNX1 FRMPD1 CHD7 JPH4 CA4 NKD2 DBH LGR6 RNASE1 PZP PCARE WNK3 S100A1 MAP1LC3C NALF2 ARFGEF3 TMEM114 SLC6A5 FOXO6 DKK4 USP2 CDH22 PLEKHH1 SYN3 EPYC LAMC3 ZSCAN31 UBE2QL1 CLCN5 RNF112 RANBP3L YPEL1 ASIC2 MTSS1 SEPTIN6 JMY AZIN2 NRCAM CACNG4 IRX4 HINFP SMYD1 RIMBP2 SLC12A2 ARL5C CLEC18B LRP2BP CA11 CPVL PCDH12 COL4A5 CABP7 APLN MYH7B DMRT2 CGN AGBL3 MAL2 DLK1 HCRTR2 TACR3 AGT LRRTM2 NELL1 CXADR TRH SEL1L3 HOXD4 PXDNL GPD1 DRC11L DNAH12 KCNF1 SHOC1 CELSR2 ANKRD6 CACNA2D2 TAGAP WNK2 DISC1 RBP1 SLC22A16 H2BC26 PALMD ADRB3 FXYD6 S100A9 BTNL9 SMIM10L2A TRPM8 TSPAN18 TSPAN15 PGBD5 ALOX5AP ST3GAL5 LRP2 SERPINI1 TMEM273 CALHM4 CCDC3 PLPPR1 PTPN20 HSD11B1 SYT17 CASZ1 KCTD6 TMCC3 COL27A1 C1QL3 SPATA1 IGFBPL1 GNA15 LRRC8B DRAXIN LRRC17 NKX6-2 ANGPT2 ITIH1 CELF4 PROX1 SEC14L2 UTS2R LBX1 CNTFR FRMD3 FBXO10 KCNJ11 TYRP1 OR51E1 CARNS1 ARHGAP44 ATP8A1 PKDCC ASTN1 MCEMP1 OCA2 SORL1 ARHGAP9 CCND2 IGDCC3 BST2 EPPK1 MMP15 KCND1 SP6 PTCH1 CATSPER4 KLKB1 BCL11B PLA2G2C SCHIP1 MAT2A SLITRK1 EFCC1 ST6GALNAC5 SUCNR1 NEUROD1 NKX2-2 ZNF596 NSG2 DOK6 PLP1
Column: 42003_2023_4627_MOESM4_ESM.xlsx-DIFF_RNA-seq-GAINED-symbol
Caption: performed RNA-sequencing of 5TF cell spheroids and parental fibroblasts. A total of 2806 genes (**1**)  Supplementary Data 1

Genes (1604): DDX10 IKBKG POGLUT3 PIM3 TIMCC EIF4EBP1 NEURL1B RPS6KA4 FOXF1 CHD1L NDC80 NUDT11 TAGLN2 MMP12 CRYAB RPL37 NUSAP1 THBS2 MCM5 ANKRD9 KIF11 RMI2 TOMM22 STARD4 TMPO TMEM18 ECT2 DYNLT3 NUDT2 ZFYVE21 URGCP YAP1 DOCK7 NUPR1 CLTB ACOT9 CAPNS1 KIF20A ASF1B TGOLN2 S100A6 PSMC3IP DCTD ADAMTS6 PPARG HMGA1 TPBG KCNN2 DENND1A OSMR FAM216A HSD3B7 RASAL2 PSG6 CCDC102A CPM FAM171A1 PLP2 CDCA8 CHST14 CMKLR2 DPYD PIM1 MAP6 FAM114A1 METAP1 UBALD2 STK17A NCAPD2 FARP1 C1orf54 LTAP1 SYNC AVEN SLC9D1 C12orf75 G3BP1 TNFRSF12A MT2A HMGCR FTH1 PTGS1 MCU HMGA2 LRRC8D SLC39A1 CAPN2 CD44 PGAP4 CEP170B DGKQ ERRFI1 SERPINE1 KANK2 USP31 STEAP1B MRPL11 DCLRE1C IRS1 TMTC1 LAMA3 CNTRL NUF2 ACOT1 PAQR4 PEA15 ELFN2 ARPIN ZMYND11 FGFR1 WRAP73 SLC25A1 MZT2A TMEM160 SIMC1 TMEM200B HIF1A ANXA1 PIAS3 RAB11FIP3 CLDN11 TRAF3 UGP2 TMEM14A KIF18B RPL10 SHKBP1 ESD GPX4 GMPS GGH COPS7A ANO4 KRTAP1-1 EPS8 FBXO4 CD151 SKI DCAF4 PPP1R13L NRP1 SPECC1L HSPB7 LOXL1 TMSB15A HAUS8 SLC25A10 ANPEP PRRX1 LRRC45 HASPIN NUP107 NAA50 TUBA1A RPL7 AXL ACO1 LPAR4 BEND7 CRTAP SEMA3D ABHD17C FIRRM AHR CSGALNACT2 RAB13 SLAIN2 CARM1 PGAP2 SEMA3A EIF5A2 MALT1 DYNC2I2 C18orf54 GNB1 POMT1 THAP8 PPL TMEM147 MAPK9 SLC12A6 TESK1 RCAN1 TXNDC12 ODF2L HDGFL3 TPM4 CDCA4 RALBP1 ALDH1A1 ACAT2 LMNA PLK1 LRP3 CSNK1G2 PRIM1 CENPF RPL34 RPL6 UHRF1 ZFP36L1 BCAP29 TMEM171 PTBP1 MTFR2 TBC1D5 SUV39H2 DSTN VIM COPRS MT1M KIF3C CENPW FRMD6 SLC4A8 FXN SLC38A2 SNX7 ITGA2 NAB2 ZNFX1 FNBP1 ECHDC1 AMOTL2 CS CD177 ASPM BTBD6 PLAUR ARMC9 SH3RF1 RACK1 IRS2 RRAS2 ERG28 CASKIN2 IFT74 HVCN1 DSN1 CENPM TRPV4 SLC38A11 TFE3 SACK1D COMMD4 MBOAT2 FAM120A TICRR RPL39 ASB1 MMP24 CDK5RAP2 MARCKS VASN EIF3M SH2D4A YBX1 ERI1 DCN MCM10 PIK3R2 NTNG1 PRIM2 KRT7 EREG RBMS2 CHEK1 RPL11 VOPP1 RILP FANCI ZNF217 LRFN3 TAF9B FANCG RRBP1 ARNT2 RPS3A ERGIC1 POLE2 NDST1 NDE1 BRI3 RALGPS2 DKC1 HDLBP SETD7 IPO7 RPS14 IRAK1 CAVIN1 MDFIC PSG7 NEXN CIP2A SEH1L UTP20 SAMD4A ECI1 VPS37B KNL1 MCRIP1 LPCAT4 TRAM2 SLC36A4 DDAH1 WDR76 PARVA RGN KIF1C SPOCD1 FHL1 ASB13 RPL9 SNRPD2 PTGR1 HPCAL1 KRT8 PXMP4 COTL1 LMO7 RGS17 CLIP2 VAMP5 SLC10A6 APBB1IP KIF22 CNP TCEAL7 RPS6 MRGBP ANKRD29 EVA1A HIBADH NLRP1 SSU72 ICMT CRIM1 NYAP1 MALL S100A11 HNRNPD RPL22L1 CFAP97 EEF1D TAF15 NNT NHERF2 SMIM29 GNA11 UCK2 VCF2 GTSE1 RAD51 RABGEF1 PEAK1 OAZ1 AHNAK CKS1B CEP20 IFT88 PNMA8B ACOT7 TMEM106C MARVELD1 MX2 TCF19 ALDH3B1 DNMBP SLC75A1 CDK1 RAD51D DLL4 KCTD17 PSIP1 SNX15 MOB3A UBE2T PARN UGDH SEPTIN8 POC1A PKIG SNX12 SLC12A8 PODNL1 NUDCD3 PIMREG ERH CDC42EP3 ZNF219 PBK COL8A1 SUCLG2 PHF11 CLCF1 POLD1 ZDHHC13 HAND2 DOCK5 NCAPG2 KITLG G6PD FANCM WEE1 EEIG2 MELK SGMS2 CAV1 GSTM3 GNPNAT1 RFC3 TNS3 GSTM5 UBE2C PSG1 BORA KCNK2 NPRL3 RPS29 RXFP1 AKR1C1 HCN3 TXNRD1 RPL41 GSTM4 RUNX1 RAB27B STAG1 EPRS1 TPM2 HIKESHI CYBRD1 NMRAL1 PTTG1 SPIN4 FADS1 RPL26 CASP1 ABCC3 RAD54L SMAD3 PACS2 RBL1 NAT1 KLF16 ADGRL4 CDCA3 CLMP YWHAH THAP4 ERCC2 DNMT1 PTTG1IP TOP1MT RRAS FOLR3 KCNAB2 NHEJ1 EVA1B HNRNPDL OMA1 MASP1 MAST2 DKK1 BTD SERPINB6 NPIPA5 NAE1 TGFBR3 FOSL1 LYPD3 STC2 NFS1 BEND6 ZFP36 MEGF6 TEK HNRNPA1 PDGFRL SUMO3 GTF3A GBE1 FAM111A WNT2 NEDD1 AK3 CEP131 TUBB MACF1 VPS26A CYTH3 BIRC5 TCOF1 PRC1 RANGRF RPL36 RCN3 C5 APOBEC3B ETS1 GRWD1 TBC1D1 CDC7 PINK1 ACKR3 NDFIP2 CTDSP2 SAAL1 TRIP10 IPO5 THBS1 MAD2L2 BUB1B NT5C2 NME2 HDGF RIPK2 DDX11 YEATS4 ERCC6L NPM1 AMIGO2 S100A10 EXD2 EEF1A1 RPS17 MFHAS1 ARL6IP1 EGR1 TMEM109 ATAD5 INCENP KIF14 TRIM68 GTPBP6 INHBA CEMIP ICAM3 GHDC ADD1 RPLP1 MAP3K5 SLC25A3 RPS21 KIF23 TMEM185B RGS11 CPED1 CALHM2 CDC6 IGFBP3 NTAN1 FAM111B TSR3 NUDT3 ARL2 ETHE1 ALKBH7 SLC44A2 CDC50B ATP5PD SERPING1 RPL36A S1PR2 SBSN SLFN11 FOXF2 PRSS3 STEAP1 KYAT3 FZD7 MAP7D3 SAPCD2 B4GALT1 EMP1 NUTF2 ADGRG6 RNF169 RRM2 RTL3 PKMYT1 STMN2 BMPER ADAMTS1 RPS7 SOD1 CAVIN3 TMEM39B TONSL CHRAC1 FGF1 HLA-DPB1 FMN2 COL8A2 FGF5 CDKL2 EIF3F FTL TROAP PDE4A GRK2 SNAPC2 PLEKHA4 FEZ2 DAB2 CERK MGST1 NAALADL1 MYO1C APOLD1 GREM1 IFI35 DOCK10 RPL15 RSPH9 MYO1D TMCO4 PRRT3 GBP3 WNT5A TTF2 SGO2 PIF1 ANXA5 RPGRIP1L TTLL1 HOXC4 CUL1 STYX TMEM25 FZD2 PLIN3 SKA3 TWIST2 ISOC2 CEP290 EXT1 PDCD5 TSPAN4 C4orf36 TRIP6 TRIP13 ARHGAP23 GNG12 GTF2H5 GAS6 TRMT61A NLN KIFC1 LACTB2 ZCCHC9 CDC42EP5 ORC1 RWDD4 SNAPC1 CLIC4 RPS27 MRGPRF ECHDC3 ERBIN BRI3BP SLC39A14 HCFC1R1 ATAD2 DUT TM4SF1 PHF20 MET KLHL5 SACK1H NCAPH IFITM2 WDR5 SCAMP4 KRT34 FABP4 KIFC3 LPXN RPL29 FGF2 TLN1 SNAPIN PTGDS DEF8 UNC93B1 NACA RPL21 GLRB KIAA1549L RPL17 MANSC1 NEK7 UAP1 PMF1 NQO1 ANLN KIF20B MPHOSPH6 XRCC4 RPL12 MKX NTHL1 BASP1 ZWINT PPP1R15A ZC3H7B NEGR1 TUBGCP4 KLF6 CDCA5 TEAD1 HMGXB4 PTN ASB5 EIF3I HMGN2 TEX36 LOC112694756 STOM ESM1 CDT1 PRR11 BLM DNAAF5 FN1 GLRX2 RPS4X PTGIS CCNB2 ETV2 NR0B1 MRPL4 RCC1 WBP2 SKA1 CEP55 COX7A1 CYB5A KRTAP2-3 SWAP70 DAZAP2 ODF2 RPL14 PTMA DAGLA RPL27 FHL2 TK1 CLEC2B RPL31 KIF4A CCDC107 SH3BP4 DCLK2 HSPA1A HOXA13 DMAC1 DTL WDR54 CENPH IDH1 SPEF2 AIP CITED2 DLST RHNO1 REP15 RHOA SEMA3C SRD5A2 VASP AGO1 TBC1D2 PSG2 DEPDC1 SRI OSBPL10 LIMS2 NF2 NDC1 VRK2 THRA RUSC2 MAD2L1 H2AX MCM3 WDR62 NTN4 PRIMPOL CENPN SCRN1 EIF2S2 ACAT1 RPS8 SGIP1 PRRX2 PHGDH RNF41 FOXC2 SCN8A NBPF3 FCRLA GPRC5A CYS1 IGFBP6 GNG10 ARMCX1 RIN1 DIMT1 ALDH7A1 NUP37 CCN3 OAT PAK4 MEX3D ACKR4 STX8 PSG5 AHNAK2 EFEMP1 AUNIP HMSD HP1BP3 ZNF469 ATP8B1 CETN2 NCAPG POLE4 C1orf159 TOP2A PRR16 DCTPP1 PCGF2 ARPC1B SLC17A9 EHBP1 RXRA XRCC2 KRT80 TKT RASA3 CDCA2 SPAG5 ZNF354C FBXO45 RRM1 KDSR LATS2 CNN2 MLST8 BRD3OS GPX8 PBDC1 EMP3 PLAU TMEM201 RPL13A TAGLN NR2F2 FSD1 LTBP4 HAUS4 TSEN15 PELI3 ADAMTSL1 TMEM121 MAFK NR2C2AP IFT25 DTYMK RASSF8 NEK2 DDX18 LY6K ELOVL5 TULP3 CENPE TRAPPC5 BAG2 IQGAP1 POLR2D TNFSF12 TNFSF12-TNFSF13 HMGB1 CDC45 SLC7A5 THOC6 ZYG11B CLIC3 AURKA IL1R1 EIF2AK2 ACD RAD21 CENPQ TMEM200A MTHFD1L RAI14 SUGCT EIF4EBP3 ZNF486 CHN1 DEK PSG8 CENPK RTN2 TNC SQSTM1 C8orf58 SLC25A6 ZEB1 DPF1 CHAF1B GJC1 MRPS15 LGALS3 ARHGEF10 EXOC1 METTL5 SYNJ2 ADIRF BOK WBP4 SOCS2 ANAPC11 IL13RA2 SEC22C FNDC4 TSPO PTPN13 SLC9B2 CDK15 PPDPF CREB3L1 ACTN1 POLE IFITM3 CAMK1 SERPINB2 MACROH2A1 ERI3 SGO1 THAP10 CCNE2 SHISA5 TEDC1 RPS25 ABL2 S1PR3 BMAL2 NT5C3A CLIP4 CFL2 KCNS3 CAVIN2 CUL4A USP25 MYL9 RPS15 FGFRL1 CCDC170 FAM162B LY96 MRPS24 JOSD2 BRCA2 TMSB10 NSA2 CEP57 NABP2 ATP13A3 TAX1BP3 HK2 SLC43A3 CHEK2 RHEB CCDC74A KIF15 MYADM PARPBP BAG3 NUMB RPS23 MGMT IFT56 SDC3 CLEC14A B4GAT1 CLMB ANKRD27 S100A4 ZDHHC4 SGPP1 LMNB2 CNTLN ATL3 PEAR1 PLEC HMGN4 INSIG1 MSMO1 PARP4 SASS6 MARF1 RPS20 TRIM6 SKA2 MAMSTR PDE6D LDHA KIAA0930 RPS10 RGS19 RPL13 WNT5B CHTF18 ZNF511 IMPDH2 USP53 CCN1 GINS2 UBE2Z COL12A1 NEIL3 FBL GABPB2 DHX37 ACTB MED19 SOCS5 RPSA BAD GREM2 CDK14 NCS1 PKN1 PTGER1 B4GALT2 ACAP2 TRAF3IP2 CENPA EIF1 ARL6IP6 CBR3 LAMTOR1 L1CAM LDLR CHAF1A ZBTB47 EXOG HAUS1 JDP2 C21orf58 TMEM62 TIMELESS BTBD2 TPX2 NNMT ZHX3 FOXM1 IARS2 RAPGEF1 ANXA2 CYP2U1 MAP2K3 CLSPN SCFD2 NFKB1 LRFN4 KRTAP1-5 ADD3 RPL37A IDI1 PTPN14 RGS10 PDGFC DYNC2H1 UBE2S NSD2 ANO6 RGCC FBXL3 APCDD1L COL6A3 BMERB1 GET1 LARP6 CFD SOCS3 LRRC8A ODAD2 TCEAL8 BRD9 ESCO2 PPP2R5C KIF18A PMP22 SHC3 PAICS RPL18A UTP23 MME SMAGP PTPN21 SMG9 MAP3K20 EVI5L BICC1 KIF2C CCN2 ELF1 CDC25A E2F1 EGFR CRAT LPCAT1 GRAMD2B SH3KBP1 CENPI IL15 TRIOBP RGMB RIPOR2 MEAK7 PDP1 AOX1 MKI67 RPL28 MAPK8IP1 ANKRD28 MYL12B SDHA TXN TUBB6 CDCA7L ARHGEF39 CARD10 RANBP1 TTC39C C22orf15 AMZ1 CENPU MED30 ITPRIPL1 VGLL3 PKN3 DCBLD1 STARD3NL SAMD9L MYH10 SQOR AJUBA INF2 CTNNAL1 CCDC34 AURKB FNDC10 CCNF SLC28A3 NMI PPFIBP1 NRM ZNF804A ULK2 INPP5A TUBA1B DMKN HJURP GNE ITGB3 TWSG1 CDC20 MAPT PKD2 KCNS1 CDC42EP1 SREBF2 MAF1 ARHGAP11B CCN5 ZNF430 DNPH1 JCAD CYBA CDKN3 PHF5A MAGEE1 SESTD1 TIMM10 MRPL19 NIPSNAP1 F2RL1 SLBP WDSUB1 CAMKK2 BDNF NLRP10 EXOSC9 KIAA0825 SLC6A6 LMCD1 MPRIP STX2 TENT4A SSTR1 DRAP1 DIAPH3 SLC2A12 SLC8A1 RPS9 RECQL4 MAP4K2 WASHC3 THSD4 OLFML1 CLIP3 GLO1 TOPBP1 SPC25 PAK2 IFIT1 RPL39L RAP1A MND1 RAB34 COMMD1 ATP23 CRYBG1 GYG2 MPST STK17B KATNAL1 PTGS2 PDE5A PDLIM2 MT1E SLC20A1 FLNC ZCRB1 SNX9 RNASEH2A TMEM218 CRIP1 PENK POLD2 ZNF287 RAB35 GSTM1 RPL36A-HNRNPH2 PTP4A2 KIF24 SPAG7 EPN1 YWHAB QTGAL SMC4 FXYD5 APOBEC3C HR MCM4 PHETA2 PIP5K1C SULF1 PABPC4 TTK IFIT2 BCL7C LASP1 STAT1 GPNMB TRPC4 ARHGDIA IL17RA ASPH TNFRSF11B NIBAN2 GNA12 NT5C3B SNAI2 ADCY9 LRR1 EDN1 AGPAT2 RPL32 ADK KIAA1143 NPTX1 GM2A PLK4 PDZD11 PSRC1 TFDP1 TBC1D14 DDIAS MMP3 EEF1B2 RPL10A VEGFC SLC7A1 CCND1 METTL9 STIMATE CD46 STING1 MACROD1 DIAPH2 UBA7 HSPBP1 SERPINB1 SP100 SLC25A5 LBR C11orf52 RAD1 HROB SYT11 SLFN12 DHCR7 CARD16 NMT2 RAD51AP1 C4orf46 KLF5 UACA SERPINE2 RPS18 KCNJ15 HSPB2 ANXA10 BATF2 ZBTB7A SLC2A4RG PTGFR DAZAP1 ARHGAP18 ANTXR1 KDELR3 RPL23A MGAT1 SMURF2 RND3 NFIX ZDHHC12 HTR2B ZDHHC8 KATNA1 CCNA2 PKP3 FAP RNF26 MAP3K3 SLC39A3 CPAP HEBP1 MTIF3 XYLB TUBB4B SYDE1 PHF19 SYNE3 DLGAP5 MSH6 MBNL1 CFAP410 SPC24 RNPEPL1 RPL8 FIBIN CLIC1 AK5 FDFT1 CPOX CWF19L2 MARCHF4 IFIT3 CYP51A1 SCARA3 MFSD2B TMSB4X SMCHD1 PNPLA2 EFEMP2 RPS3 CSF1 SRM GAS2L3 RILPL2 TMBIM4 IQGAP3 SSH3 WTIP TNIP2 FAM180A FAR2 LOX PROSER2 FOXQ1 PIEZO1 SDC4 CCDC85A B3GALT4 CDK2 FANCB MAP9 FOXL1 ZWILCH CPNE2 BTBD10 SORBS3 FCHSD1 PRXL2C E2F8 SMC2 GSTO1 NT5E SSB HMGB2 RPL35 SLC19A1 MYOF RALB MSRB3 CD59 TRAIP C1R RPL23 NIT2 S1PR1 TMEM47 PUSL1 SLIT2 ASNS COQ10A TICAM1 RPS12 HYLS1 RNASEH2B ROCK2 MASTL KRT19 DRAM1 FBXO25 MYH9 OIP5 OSR2 RAB8A CIB1 PRSS12 PRKAR2B LIPA CHMP7 METRN VIT EVI2B OXCT1 ACSL4 VMA22 COLEC10 HHEX SLC25A43 YDJC XRCC3 EEF1AKMT1 ZNF695 BST1 BCAS4 SEPTIN10 DGUOK SH3D19 PLS3 FANCA TEDC2 RAB36 PLAT AKR1C3 CANT1 USP43 SLC7A11 WIPI2 GADD45B RPS24 SPRY2 GCFC2 BUB1 TRPV2 CHRM2 FCHSD2 EEF1G AFMID FASN GLYATL2 TRIM34 CCDC74B MAK16 STEAP2 LRCH2 PCLAF FBLN5 KPNA2 RFC5 C5orf34 SPOCK1 HEATR5A CKS2 HMMR DSE PFDN4 SEMA3B EHD3 ANP32B MRE11 PLCXD1 CCDC71L CYP2S1 SERPINB7 CCDC92 SRGN ZFP69 PAQR5 SOCS6 MAFF RASL11A FST MYEOV CSE1L PRXL2B NLE1 VPS4A ARHGAP29 AGPAT3 MYLK TPRKB ARHGAP11A MAPKAPK2 PRSS23 MACIR MEA1 CARMIL1 CNIH4 RPL4 SPHKAP CASTOR2 LDAF1 AP2S1 DDAH2 ECSIT MSH2 TAF1D ACACA PKM FADS2 HOMER3 SAE1 LOC728392 GPR85 NAP1L1 DSCC1 CPNE3 ZNF358 LCNL1 FAM167B LGALS1 FBXO5 TUBA1C PRPS2 JOSD1 CKAP2L SGK1 RBPMS CCNB1 EHD1 NICOL1 KRABD1 AIDA SHCBP1 GPRIN1 CGAS GINS1 TBC1D19 EHD2 SNX6 ADM ATP9A AKAP12 PRKCA PDCD1LG2 AIMP2 MGAT4B TPT1 TBC1D13 CDIN1 DHFR NPHP4 HYCC1 MXRA5 MAPK11 LAMA2 CKLF RBBP8 POLR1G DHCR24 GCLM SPATA13
Column: 42003_2023_4627_MOESM4_ESM.xlsx-DIFF_RNA-seq-LOST-ensembl_id
Caption: performed RNA-sequencing of 5TF cell spheroids and parental fibroblasts. A total of 2806 genes (**1**)  Supplementary Data 1

Paper: PMC10039074 (part 1 of 2)
